Source: Rummagene, which extracts columns of genes from supplementary tables. Genes are given as human symbols even where the study used another organism, and not in the table's order.

Genes (501): GPR15LG, CD36, IDH2, HAS3, LATS2, ODC1, APCDD1, PLA2R1, MBTPS1, GAL, SCD5, CFL2, WNT10A, NFX1, RAET1E, LTA4H, TCHH, EPCAM, KANK4, ALDH9A1, PHLDB2, KRTDAP, EAF1, VPS36, LRBA, MINPP1, EBP, FAM8A1, MSMO1, HMGCR, TTC39B, NMRK1, RAPGEF4, FLG, EPGN, TAGLN3, SCNN1A, PYCARD, DLX3, FAM3D, LGALS3, DUSP10, GDA, ZFYVE9, SDR9C7, TSC2, CPT2, ABHD5, GULP1, AZGP1, CCN2, SAA1, UBE2E1, TP53BP2, TTC9, FMO4, SMAP2, WNT5A, PLXDC2, OXCT1, NT5C3A, LCE2A, SAT1, TUBD1, DEFB4A, EPHA4, UBAC2, SNX7, SLC46A2, PLAAT4, C6orf62, MKI67, SMOX, ALDH5A1, CYP2R1, FZD10, F3, ERMP1, SERPINB2, SDR42E1, FDFT1, GBP6, ITPRIPL2, LRATD1, BAALC, SEC22A, DIO2, S1PR5, CRYL1, DHCR24, SLC39A2, GSTT2B, ERLIN1, UGCG, TDRD3, CASP14, TFPI2, KRT9, ATP6V1A, REL, CAPNS2, KRT7, P3H2, S100A9, SPRR3, USP9X, PITHD1, KIAA0513, THEM5, CDC6, CHRNA9, H2BC3, SPINK7, PRRC1, CENPW, GCNT3, SLC19A3, LIPM, CKB, MAST4, GTF3C1, KLK13, ACKR3, SLC22A3, ALOX12B, KCTD18, NTN4, SMS, CTSV, ZBTB7C, AKR1B15, IMPA2, IGFBP3, CRISP3, DUX4, CYP4F22, PMAIP1, LAMTOR4, SPIN4, IL36B, SGCE, RASA1, GEM, CKMT1A, TMPRSS11A, APOBEC3A, SAAL1, IDE, ITPR2, ACP3, GTF3A, DGAT2, DEPP1, ST6GALNAC2, LCE2B, SPINK1, CKMT1B, USP53, CNPY4, CBS, AKR1C3, MBOAT2, FEM1C, CAMK2N1, SGPP2, STAT3, OLAH, TSNAX, PYDC1, TYRP1, ULBP1, DENND2D, S100A8, AHNAK, CDHR1, HS3ST1, PSG5, SDR16C5, NETO2, H2AC16, ANLN, ADGRF1, TFCP2L1, GAS7, DHRS1, PNPLA1, BNIP3, NUSAP1, TP63, SNTB1, CCDC50, PRICKLE1, AKR1C2, FXYD5, HMGA2, FBXO27, LMAN1, TIAM1, FMO2, KRT2, PEG10, CD86, ATG2B, APOBEC3A_B, IL37, NEDD4, HOMER2, COL5A2, ALDH3B2, HACD2, EPHA1, DOCK9, CAMK1D, FRMD4B, TTC39C, PRSS23, TGFBR2, ENDOU, CCNB2, SLC40A1, MYCBP2, CSNK2A2, CNTN1, PSMD5, VSIG10L, TENM2, BICDL1, APPL2, AHNAK2, AADACL2, PHAF1, RNF20, SLURP1, SLIT2, BORCS5, IL38, H2BC18, DAPP1, NT5E, DEFB103B, CERS4, KCNG1, C11orf91, PSMA5, PAX9, SORT1, HDAC1, RAPH1, FABP7, H1-3, TCN1, MT2A, ARG1, SLC44A1, STT3B, CDK7, GABRP, MAB21L3, VEGFA, XG, DAPL1, ADGRG6, SERPINE1, FBXO45, APOD, SNAPC3, ELOVL1, FRMPD1, ABCC1, LPIN1, KIF20A, LCE1E, PSMC5, UBE2NL, PSAPL1, CRLF3, NR2F2, CERS3, PLAUR, APOB, SLC16A2, NAV2, PIK3CB, CTSB, NFATC2, SACK1C, CYB5R4, MLLT11, RUNDC3A, TBC1D9, GCNT1, PYGL, CMTM7, FNTB, XKRX, ALDOC, POLR3GL, MSMB, CARD16, LYPD6B, WDR91, APOBEC3B, CGNL1, RIDA, ITGA6, UPK2, TP53INP2, TMT1A, ALDH1A3, PSAT1, ZNRF2, SLC7A8, BPIFC, IP6K2, RRAS2, CDCA2, SEMA5A, GSTT2, CTSH, KRT12, TDRD7, CES4A, AKR1C4, SBSN, CNNM4, NRDC, GJB6, FHL2, TGM5, PGAP4, SORD, CA6, COTL1, DCBLD2, ELMOD1, HSD11B2, MFSD1, CEP55, DSC3, BLMH, H1-5, H3-7, DEFB103A, CA12, ANKRD35, H2AC17, FYCO1, TSPAN5, GJA1, HPSE, PTPN22, ZSCAN31, STARD4, SAA2-SAA4, AKR1C1, IL22RA1, BRI3, LGALS8, MET, GPX3, CSNK2B, LRAT, ANXA3, CALML5, GTF3C6, AKR1B10, UROS, TMPRSS11D, ASNS, HDAC9, GBP2, SLC9A9, GDPD3, ABCA12, AGR2, VSIG8, IGFL3, ASPRV1, OASL, FGFBP1, ESYT3, TM4SF1, MUC21, NKPD1, MX2, DHRS4L2, PMEPA1, TST, SGCB, ENC1, VGLL3, FABP4, AMDHD1, SRPK2, PEX1, KLHL5, MARCKSL1, RTN3, CSF2, KRT1, FABP3, IFI27, EMP1, LRRC20, IRX3, FBXO9, PCMTD2, CCDC3, CREB3L2, MINDY1, RASGRP1, C5orf46, PMVK, SERPINB12, FAM174A, ZNF662, HK2, PLAAT3, LPAR6, MTA3, SRY, PTPRZ1, TPP2, EGR1, APOL4, CYP3A4, ELF5, HRNR, PXDN, USP17L2, FAXDC2, PTGER3, BCL11A, H2BC9, FAT2, NEFH, APOL2, RWDD2B, ABHD12B, GPLD1, UFC1, RPS6KA5, MYO5A, PIR, ERG28, KCTD12, ASAP3, SPICE1, HYAL4, CXCL14, ALDH1L2, CRABP2, H4C2, DKK1, CERK, PRCP, PGCKA1, KRT19, FN1, FLG2, SRPK1, ATP6V1D, WNT11, PLA2G3, RCAN1, MMP1, DEFB4B, LYPD2, SERPINA12, H2BC14, TGFB2, PDZK1IP1, ROBO1, CYB5A, ATP7A, OTUB2, HSPA2, ATP10B, TDP2, CDSN, CCND1, LYNX1, HSD17B4, ACSBG1, S100A4, FRRS1, PLA2G4D, HMG20A, COL12A1, JMY, SERPINE2, THSD1, CCNG2, NCOA1, PSORS1C2, AHCYL1, DDIT4, ADTRP, LCE1C, LURAP1L, ITGA2
Column: supp_29.21.2225_SunSuppTables1-4.xlsx-Table_S2-Table_S2_CALML5_depletion_in_human_organotypic_epidermis-RNA_seq_expression_data
Caption: Supplemental Material

Genes (765): SPARC, EEIG1, XKRX, FSTL3, CYP4F3, APOL6, GPRC5A, C1orf74, GCOM1, POF1B, SPTSSB, SCARA3, LCE1A, SH2D2A, TIPE3, C3, AKR1C3, SRD5A3, ATP1B1, KRT80, GPX3, CYP4B1, ITM2C, TMEM86A, PRR15L, PTGS2, PAPPA, FAM89A, SERPINA12, PIM1, CDR2L, SLC25A1, GBP1, HMGN3, GALNT6, PCSK9, RPTN, SPTSSA, COL22A1, PLXNA2, GPR68, C1R, H2AC19, SERPINB2, INHBA, NGFR, CKB, PRXL2A, CPNE2, CCDC69, TIMP1, BLMH, CCL20, ARHGDIB, ALOXE3, KLK14, LCE3D, SAA2-SAA4, S100A13, PLBD1, URGCP-MRPS24, MARCKS, RGS20, CERS6, LAMA3, SCNN1B, BDKRB1, BIK, KRT9, MFAP3L, FUCA2, KLF4, LCE1F, KRT31, C5orf46, EPHB2, CCZ1B, THBS2, GALM, FETUB, GGT1, CCDC80, LGALS9, LAMP3, ARHGEF19, TPRG1, KRT8, CTPS1, PRR9, CD36, TRIM22, NMI, IFI16, H2AC18, CSGALNACT1, KRT10, CCND3, SKIL, LY6E, ARRB1, ASCC2, TMEM132A, KIF26A, FN1, GBP2, PLAAT3, ALDOA, RRAD, ATL1, PLAT, BID, TNFRSF14, CRAT, AHR, CNPY4, NRP1, ADIRF, GRAMD2B, LIPA, ACP7, MSRB3, SGCE, ITGA4, SCNN1G, SERPINE1, PYDC1, STAT1, DIRAS3, CMKLR2, CENPM, KRT4, ADAP2, PKNOX2, CD14, PFKL, LRRC20, SGPP2, SH3TC2, TMTC2, EPGN, MGST2, DDIT4L, GSTM1, TTC22, ASS1, DAPK1, GGT7, CYB561A3, NCOA3, PDPN, EEF1A2, DCAF6, ANKK1, PON2, EPS8L1, LCE3A, HAL, ASAH1, TLR3, SLC15A2, ABCA1, MDK, FTH1, RORA, CLSTN3, MATN2, HMOX1, KRT15, GPI, DSG1, RHOB, SFRP1, GGCT, PARP14, ZNF436, SLC7A5, YOD1, PARP9, PDZD2, EFNA3, KIFC3, ZC3H12A, GOLIM4, CTSV, COMP, SLC2A6, LAMC2, KCTD4, FLVCR2, ACER1, EDN1, IRF1, HBEGF, ZNF662, TAF9B, PLAAT4, TRIM63, IGFL3, BACE2, HPGD, CLDN17, PNPLA1, NLRP10, PLA2G2F, SPINK7, CXCL17, SPTLC3, GLRX, H2BC12, OASL, IMPA2, ZNF395, H4C8, AQP3, CRISP3, SPRR2E, APBB1, LCE2D, TNNT2, IFIT5, PSMB10, DKK1, IFI44, NLRP2, GSR, SFN, SLC37A1, ADAM23, GALNT5, ZNF117, DAPL1, DCUN1D3, S100A6, SYT7, SLC46A2, PTPRU, SMOC1, ABCC5, FLG2, GALNT12, IFI6, MYH14, H2BC11, PLSCR3, CHRNA9, KRT2, CYP1B1, CRYZ, SERINC2, DSG4, MSX2, TMEM45A, FMC1-LUC7L2, NCOA7, TUBB2A, B4GALT5, GINM1, SP110, CA12, IFITM10, LEMD1, FAM20C, RPSA2, CBS, CACNB1, ENOSF1, ZNF503, BPIFC, MAT2A, IQCB1, UCP2, LCE6A, SLC7A2, NBPF4, ERV3-1, DTX4, FGFR3, ADD3, ARG1, CCND2, PDLIM4, FMO2, CCL24, SERPINB5, SYTL2, STRADB, WNT4, XXYLT1, SERPINB7, MARCO, C1S, DPP4, CES2, GDF15, IGFBP4, PMEPA1, SLC35B3, CBR3, SAMHD1, COL18A1, IL1R2, HSD11B2, SPRR3, WIPI1, SREK1IP1, NUPR1, PLXDC2, S100A4, HRNR, ITGA6, CENPW, CSF3, ADORA2B, KRT16, GPNMB, HS3ST1, LIPH, LCE1C, MKNK2, EPHB6, HLA-C, LAMB1, OLFM2, VEGFA, FKBP1B, VSIG2, APOL2, MFAP5, SRD5A1, NKPD1, SEPTIN3, ENDOU, RARRES1, H3C4, IGFL2, MAMDC2, NQO2, FAM43A, PRICKLE4, ACKR3, SLC27A2, MERTK, CEL, SACK1D, AZGP1, PHGDH, SERPINI1, AK1, TLCD1, BST2, CCN1, GPX1, TMT1A, DEFB4A, SLCO2A1, ZNFX1, LYNX1, SPRR2G, EPB41L1, MACROD1, BLOC1S3, ZNF133, PSAT1, LAMB3, KRT77, PLEKHF1, SAT1, IZUMO4, HOPX, IL27RA, ZCCHC9, EGR3, ICOSLG, TGM3, H2AC13, STARD3NL, HLA-G, FA2H, PTGES, IFIT1, H4C14, B4GALNT2, TMPRSS2, CA11, EPHX1, LRG1, OAS1, SPRY2, SLC3A2, S100P, CFH, MUC1, H4C15, WFDC12, TRAF4, DDX60, LMO2, GLB1L2, BASP1, PTGER3, CCND1, THEM5, CALB1, SCARB1, WFDC2, TM4SF19, HERC6, FAM25G, ERMP1, ESYT3, APOL1, TRAF3IP3, OAS2, PAM, LGALS9C, VIM, IL36RN, SHFL, SHF, PSORS1C2, PSG5, LPCAT3, ALDH2, IFIT3, SERPINB12, CTSK, KYNU, KLK10, SLCO4A1, LCE2B, ANTXR1, KRT6B, B2M, ISYNA1, RBP1, NT5C3A, MMP7, FADS1, GPC1, AADACL2, COXFA4L2, GALNT7, DEFB4B, BBLN, CACHD1, H4C12, NINJ1, RAPH1, PSG4, ADAMTS9, BLOC1S1, STING1, PLCXD1, BEX4, TMEM63A, PITX2, CARD19, SRPX2, ARL5A, SLC16A3, CYP2J2, CARD16, LGALS1, ABL2, BMP2, MUC20, ARHGAP29, KRT13, KPRP, NPR2, LAMB2, SOWAHB, SLC29A3, SMN2, ECM1, KRT1, P2RY2, RAB11B, CASP7, XPR1, TUBA1A, OAS3, TRIM6-TRIM34, THBS1, JAG2, SCD, CMPK2, MX1, TMC4, LCE1D, PLA2G3, SLC44A3, FABP4, OSBPL1A, IL36G, TRAK2, TUBA4A, NFATC2, CRISPLD1, SFTPD, NICOL1, FXYD5, IRF6, PPP2R2C, YES1, CXCL14, ZNF254, CD82, HYPK, ATP8B1, OLFML2A, FRMPD1, NETO2, HSD17B1, XAF1, BCAS1, IDE, TINAGL1, LYPD5, NYNRIN, UPP1, TPM2, UPK1A, FAM3C, MCAM, CA9, APPL2, ELMOD1, FAM25C, GPRIN2, DUOX2, LMO7, FBLN1, SLC25A10, CASP14, MUC21, THBS3, NCDN, CYP2S1, CDSN, UPK3BL1, CCDC74A, GSDMA, DYRK2, SPRR2B, IL37, RGS2, LCE3E, CPD, TJP3, ADGRE2, CLTB, ZP4, SLC13A5, TNC, PRELID3B, MX2, HOXC10, LPAR1, SH2D1B, AVPI1, CYP3A5, KLC3, NHERF1, LGALS3BP, PAQR5, SDR16C5, LCE2A, GPR137B, SPRR4, CTSS, SLC25A24, ZBED2, IGFBP2, FERMT1, ALDH4A1, MMP1, MLKL, SMARCD3, MLLT11, EIF2AK2, PNMA8A, PLAAT2, FCHSD1, TRIM6, ASPRV1, LFNG, TBC1D9, DSP, ESM1, SECTM1, FLG, SLC35C1, FZD7, LCE2C, ALOX12B, PTGES2, NPNT, CAPN14, RNF39, MAL, IGFBP6, KPLCE, CFB, C6orf15, FST, GALNS, EPB41L2, C1RL, CORO1A, DCBLD2, IFI27, GCNT3, GSTT1, UPK2, SYK, DAB2IP, LMF2, NCEH1, PTPRS, LY6D, NIN, PSG7, PSAPL1, ITGA2, NPDC1, SYT8, BMP6, UBE2L6, H1-2, GPX2, MYO18A, RSAD2, SLC7A1, CAPN5, ATP6V1C2, WNT10A, CDKN2A, LIPM, FABP7, TUSC3, ACTG2, IFI44L, GMDS, LCE1B, HFE, NUMBL, SAA2, ARSI, HSD3B7, NMB, SELENOP, GDA, SNCG, PSMB9, ACSL1, APOD, VWA5A, ISOC2, KRT6C, MECOM, NFATC1, KRT14, ACE2, PSMB8, LAMA5, FUCA1, SYNPO, AGFG2, ANKRD35, MMP10, TGM5, SLC4A2, COX20, FAM25A, G0S2, UPK3B, MARVELD3, SLC6A14, CD244, DLX3, ZNF223, COL5A2, PYGB, MT2A, IL38, LCE1E, SAMD9L, TMCO4, CD70, NBPF6, APOBEC3A, DSC1, DTX2, TMPRSS11A, LGALS7B, FBLN2, PCSK6, SERPING1, TRIM2, MRC2, USP2, SLC43A3, SEMA3C, PLEKHA7, LTBP3, TREX2, FKBP10, UGT1A6, PMEL, RNF222, TAPBPL, BMERB1, LDHA, CYP4F12, MMP9, MAB21L4, APOBEC3G, CLMB, SYNM, SAA1, NTN4, CLCA4, RFX5, FRK, BCAM, CEACAM1, TMPRSS4, APOB, LOXL2, KIZ, NUAK2, VSIG8, ERAP1, TNFSF13, ELOVL4, IRX3, ISG15, PGAP6, SPATA20, C1QTNF6, BDKRB2, FAM3D, LCN2, CHAC1, ENTPD7, CD81, DCN, CHMP4C, PSCA, SLC5A1, GGH, SIAE, SLC44A5, SMAP2, SLURP1, KHDRBS3, PBX1, MAP1LC3A, KRT19, MEIS2, CHCHD10, CRCT1, TCHHL1, S100A12
Column: supp_29.21.2225_SunSuppTables1-4.xlsx-Table_S3-Table_S3_SFN_depletion_in_human_organotypic_epidermis-RNA_seq_expression_data
Caption: Supplemental Material

Genes (21): LCE3D, UBE2M, AADACL2, SFN, TGM1, SPINK5, PYM1, HOPX, CHMP2B, PSORS1C2, HBP1, IGFBP3, TINCR, CALML5, ELOVL4, FLG, SNAP29, ALOX12B, ALOXE3, ZNF750, CDSN
Column: supp_29.21.2225_SunSuppTable5.docx-0-Gene
Caption: Supplemental Material

Paper: PMC4647556
